Paper: PMC4158746
Gene lists read by software from the paper's tables and supplementary files (Rummagene). Names were converted to human gene symbols, whatever the organism studied; row order is not kept.

Column: v1.xml-Table_1-Gene_name
Genes (12): KCNK4, KCNK10, KCNK13, KCNK15, KCNK12, KCNK7, KCNK17, KCNK16, CYP11B2, KCNK5, KCNK6, KCNK1
